Gene lists read by software from the paper's tables and supplementary files (Rummagene). Names were converted to human gene symbols, whatever the organism studied; row order is not kept.

Genes (5): CDK4 MMP9 CDK2 MMP2 CDK1
Column: ol-14-01-0533.nxml--Target
Caption: used as a template for subsequent qPCR. Primers used for qPCR are presented in **Table I**  Primers used in reverse transcription-quantitative polymerase chain reaction analysisβ-actinCDK1CDK2CDK4Cyclin D1Cyclin BCyclin AMMP-2MMP-9

Paper: PMC5494755
